Paper: PMC10087102 (part 3 of 8)
Gene lists read by software from the paper's tables and supplementary files (Rummagene). Names were converted to human gene symbols, whatever the organism studied; row order is not kept.

Column: LSA-2023-02054_TableS3.xlsx-shAgo2_p-adj_0_001_Down-gene_id
Genes (962): CTNS, CCZ1B, INSYN2A, CAPN5, SET, PDPK1, REC8, IFT52, SLC38A8, AZIN2, CADM2, ALKAL1, SLC16A5, TOM1, FGD5, ST6GAL2, DNAJC5, GRWD1, POLD1, MECR, NEK10, LAMA2, DDX17, S1PR3, BCOR, PMEPA1, CACNA1E, MSH4, ARFGAP1, NPTXR, NR2F1, GABRB3, SLC12A8, PTOV1, PRKX, CSTF2, CSPG5, LOC112694756, ESAM, CDC14B, FITM2, QDPR, MAJIN, STX4, IER5L, CCDC102A, PGBD2, SCARF2, FBLN2, STK32B, TWIST2, ARMCX6, PRTFDC1, CTSV, NOVA1, TONSL, ADGRA1, SEC61A1, MAGEL2, SLC45A4, NDUFC2-KCTD14, DCAF4L1, SMPD3, CRISPLD1, KIF12, CARD19, NKAIN1, ID2, EMC8, CYP2E1, FNDC1, BAP1, FLNC, TSLIG1, DNAAF11, C9orf153, GPR137, OSBPL2, SCN11A, NKAIN3, CANX, DOLK, ICAM5, TPP1, CREB3L1, PARVB, NKX2-5, PHYHIPL, SCART1, EIF3I, PPP1R14A, RPUSD1, HOXC11, ESPNL, ARHGAP39, TLE4, ISOC2, METTL1, PAX1, C3orf18, ACAN, NHERF2, IL1R1, KDELR1, ALAD, FBXL18, BICD2, RELB, CELF4, MID1, GDF10, ZNRD2, SEMA3F, NUCB1, LRIT3, SLC2A8, CHRNA3, MAPK7, CDK20, ATG2A, ZFX, CNTN3, KCNJ14, SLC7A5, CRACR2A, LHX6, PVALB, CCDC9, AQP7B, RCBTB2, GABBR2, CETN2, UQCC5, PHACTR3, DNAJB6, WDR4, TMEM64, SUSD1, NICOL1, HOXD13, URM1, PDCL, METTL24, FSD1L, TSPEAR, SNN, KIF1A, PNLDC1, ST6GALNAC4, FBXL3, COL5A1, FOXL2NB, COL6A1, MGAT3, DECR1, CDH26, GARIN1A, ONECUT1, USH1C, RAMP1, CD101, EPAS1, NQO1, NOL8, NDFIP2, CD207, GNPTG, TMEM184B, PYCR1, SSRP1, CAV3, PI15, BBLN, KCNB1, CLCN7, EMILIN2, KLF5, DDX41, CHST2, CRYGD, TOMM40, PAM16, AMDHD2, PEF1, SLC38A3, RCC1, BEX3, RSPH4A, HSPH1, ZIC2, MRPL15, PTAFR, KCNQ3, ITGA7, TRIM17, XPNPEP3, NAT10, HORMAD1, E2F5, IL4R, ZNF717, KCNN2, IQSEC3, SYP, C16orf96, RHPN1, TSC2, FBXW2, PPP1CA, COMMD9, ABCC8, ZFTA, KCNK15, HSCB, SAMD3, DDX19A, ZNF22, HNF4G, SGF29, AVEN, SLC25A43, FERMT1, PA2G4, H2BC17, SHANK2, IQCC, GATA5, NBN, STAG1, DRC3, ADARB1, NRXN2, STXBP5L, SWI5, TSPAN11, NUDT11, CLEC4F, TMEM47, C5, GRIN2D, FAM222A, LIG1, MAPK8IP1, U2SURP, ZNF423, CTU1, ZC3HAV1L, MTSS2, UNC5D, ZNF692, SPOCK3, BDH1, GDAP1, CYP27B1, SEZ6L2, CAMKV, GYS1, ZNF672, PDE3A, AANAT, PPP6R1, ADI1, SCYL1, SSPN, TSSK3, PIBF1, PTGES2, NDUFA8, HNRNPH2, GPT2, AP5B1, TCFL5, XYLT1, RGS17, SYMPK, RBM14-RBM4, TUBA8, C18orf21, DUSP2, VIM, SERPINF1, SCN4A, DPP7, SPATC1L, SLC7A3, DTX1, KCND3, ABCA1, TARBP2, UCKL1, UTP4, TBX1, ZNF532, TXLNA, BAIAP3, MATCAP1, RNF138, CTPS2, NPM2, SPNS2, CHRNA10, PTPRU, LOXL4, ATP6V1G1, CD70, TSC22D3, SPTLC1, DMC1, RABEP2, CD40, AP3B2, PHYHD1, PLAGL1, GRM4, COL2A1, CHRNA4, KCNJ6, BIN1, RPUSD4, TTLL11, ALDH2, UCHL3, SCN5A, PES1, HPX, PCBP3, TMEM39B, RRP9, KLF15, FRRS1L, ZNF783, SLC75A1, SYNDIG1, LMAN2, MYL3, SLC6A1, HMOX2, FSIP2, SLC4A11, HOXC10, RABL2B, BEX4, CPLX1, CRAT, TRIM71, SIRAL1, RPS25, MYLK3, LDB2, CPAMD8, DOLPP1, HMX1, CHCHD10, MMP24OS, MAP1A, HDX, ALDH16A1, IPO13, MN1, YARS1, MSANTD1, CDCA5, ZNF367, FBXL7, WDR24, KATNB1, TAF1C, DCDC1, NEFM, RRAGB, SMARCA1, WFS1, TSPAN4, MAOB, PTPA, HDHD5, KCNQ2, DMRTA2, PLPP7, PPP6C, TMEM250, MYH14, PIGQ, SLC71A2, GOLGA2, GDF6, MXD4, TCEAL9, CDH23, FLACC1, GYG2, CRTAC1, C5AR1, SYT2, TFB2M, DNASE1L2, CTXND1, OGDHL, MFSD1, TRIM62, GSG1L, HCN4, DLGAP4, HAUS6, RBBP4, RIN3, MBD6, E2F1, GYPC, DGKK, FZD10, OBI1, TBC1D13, STS, MRPL34, TAMALIN, HCCS, PSMB7, CACNA1B, WASHC2C, SALL4, DNAAF3, FGF17, ZBTB43, ZER1, CYC1, PRPF4, LOC400499, CMYA5, ARPC5L, TTLL9, COL15A1, DLGAP3, EMILIN3, GPC1, PLS3, TRPV4, FKBP15, TEX10, KIFC2, PCDH19, DOK3, GSTM4, ZNF778, ST8SIA1, STX16, NETO2, ESS2, STIMATE-MUSTN1, AP5Z1, MEI4, RTF2, RFPL2, ZNF213, TAOK2, KIF9, BCL2L12, GINS4, MAP7D2, ZNF512B, IPPK, H3C10, CTSA, DNTTIP1, PEX16, NAPSA, ULBP2, ELP1, RUBCNL, MORN4, SNX32, ZCCHC18, ELP2, H2AC21, PNKD, RGS19, BORA, SCUBE2, TINCR, LINC02798, IL4I1, RAD23B, PBLD, GLYCTK, TAPBPL, BACH1, SLC5A11, SPARC, H1-3, JDP2, NMNAT2, IKBKE, RSPH10B, ZNF24, RNF20, SH3PXD2A, IBA57, B9D2, MZT1, SFRP1, ELFN1, TMEM198, SP9, FNTA, IRF3, KCTD5, SCN3B, RBM19, CRISPLD2, SMIM10L2B, MOCOS, TRADD, ASPHD1, RAB40AL, SYDE1, IGSF21, CCDC117, HCFC1, STEEP1, SMTN, ZIC3, FKRP, BCL6B, CCDC86, SLITRK5, BCAP31, CENPI, HSPE1-MOB4, LOC102724159, CCDC157, RASIP1, ASIC2, GAD2, CS, LOC124903233, RASGRF1, TRO, CCT3, AK2, MRPL50, NAPA, FBXL16, SPRY3, GPX3, RBM26, ENKD1, C1orf185, APEX2, HMG20B, DGKI, MYCBP2, SLC6A9, EDC4, PCDH17, TPH1, ARHGAP25, FANK1, CNN2, WSCD2, ECEL1, PNMA8A, PI4K2A, MRPS22, PDE1C, IKBKG, FBXL6, CIZ1, LOC102724560, SUMO3, RUNX1T1, MID2, EEF1D, CRAMP1, DNAH10, BSDC1, UBTD1, ATP6V0D1, DPYSL4, FBXW9, UTS2R, TRIM28, MAGED2, SS18L1, RPRD1A, ARL10, IARS1, RET, CPNE2, STAT6, RRP12, TRMO, MARK2, MAGEE1, DGKQ, ICOSLG, FOXF1, RASL10A, COMMD6, TMEM245, RCBTB1, TMEM179, DIS3, HOXA2, PDLIM4, TEX29, CLCN4, RRH, TM2D2, SLC13A3, GALNT8, CACNA1H, LTO1, AURKA, SHROOM2, INAFM1, GPR50, DYNC2I2, HYOU1, EFCAB8, TMEM234, PAQR4, PNPLA2, KLK14, DYSF, NIBAN2, KPTN, RABGGTB, GABRE, EXOSC4, CRY2, CEMIP, CCDC116, PXDNL, EN2, BMPER, MMP2, DUSP9, UPB1, CFAP251, GPR180, FUOM, VPS11, LENG9, CDH4, ALG1, PER1, ADCYAP1R1, ZNF503, GALNS, SLC38A7, MRPS15, LRATD2, HRH2, GPR143, ESRRG, ABHD3, DDR2, METRNL, NHLH2, MPPED1, SORCS2, P3H1, CDH22, OPRL1, GNA14, RBM4B, ZMAT4, CHST1, SOX8, IGFBP4, LYG1, MIS18A, COL6A6, MAPK15, FGFR3, KCNC3, NFIL3, GNAO1, CACNG8, COL27A1, CTSF, LSM14B, THOC6, NANS, ARMCX5-GPRASP2, BRMS1, TUNAR, NCBP1, MOSPD1, CT55, MDGA2, ADAMTS12, PKMYT1, PLIN2, PPP4C, FLRT1, IFNGR2, RNF40, GINS2, H3C1, PUDP, COPG1, KCNT2, CILP2, NTHL1, ATXN1L, CRY1, INA, DNAH11, NLRP14, ZMYND10, F13B, ZNF114, WASHC2A, TREX2, PTPN5, OSCP1, NAP1L3, ZNF469, KCNJ15, RABEPK, NR5A1, JRK, GSTM2, VILL, ATP6V1H, KLC3, NMRAL1, HDAC1, MMP17, DCHS1, NPIPB6, MEIS3, KHDRBS1, DEXI, CFAP47, GHRHR, SLCO6A1, CSKMT, RRS1, C1S, LCA5L, STEAP1B, IL12RB2, TEDC2, LHX3, PCDH10, SLC27A4, SLC22A31, DPM2, MFSD12, SLC52A2, PHF2, CRMP1, NIP7, FGF8, PLEKHA4, LOC102724023, TPD52L2, GSTP1, CPNE1, PRKAR1B, JPH3, MAFG, SLC25A22, PTDSS2, LIPE, TROAP, CCDC92B, NSMF, SEC61B, TMEM268, ADRA1A, IL20RB, ZNF19, NR1H3, VIPR2, TOP1MT, ZGPAT, MTG2, COQ4, RBFOX3, RIMBP2, SHISAL1, SPDYC, PNMA6A, ARHGAP40, NADSYN1, SNX5, RMC1, SLC2A10, CPS1, SLC39A4, AGMAT, CRYBB2, KCNK13, PC, EPHX3, PRPF6, MEN1, NXNL2, NUP188, PARVG, KPNA6, UTP14A, MRRF, OTX2, SUSD2, ITPRIPL1, LAT2, DOK5, WNK3, LRRC39, VAC14, BARX1, SLC25A5, AIFM3, FAM120A, MYLK2, GARS1, RAPSN, TNFSF13B, H3C12, TTPA, ATP6V1C1, USB1, ABCC11, ADAM32, TRUB2, DACH2, MRPL48, NDUFV1, PLXNA1, H2BC13, CHTF18, ANP32B, ATP6V0B, OBSL1, RAB36, HTR2C, ZNF79, TOP3B, POMK, ZFTRAF1, PLD5, GABRQ, KCNC1, AMOT, PCYT1B, HS3ST4, SRSF4, CCDC88B, MAMLD1, CFAP77, KCNA2, SH3BP5L, PM20D1, CFAP119, AP2A1, MMP16, SPIN3, QPCTL, CORO1B, UNCX, ABITRAM, C8orf82, CYP7B1, RP1L1, ZNF703, NTNG1, FERMT3, CALHM2, FTCD, OPA3, TGDS, HYDIN, ZNF124, ZNF837, WDR93, OGFR, HSPA8, MIGA2, ZNF579, PUM1, ZSCAN22, PLTP, ADAMTS14, TPST2, PER2, TBL3, SIX2, TRAPPC8, U2AF1, SNAI2, TAF12, TMIE, SLC25A53, ITGA10, INTS5, HSD3B7, LRFN5, BEX2, CASQ2, PNPLA3, NOP53, KLRG2, SLC6A17, GJC2, EIF5A2, LBX2, GAS1, TCIRG1, NAGPA, BAAT, RBAK-RBAKDN, SHMT2, RORB, LRRC3, ODF2, KY, SLC1A6, SPINK5, CSMD2, WNK2, CTNND2, RBIS, CLEC18B, WDR6, ZHX1-C8orf76, TST, TRMT1, ZBTB46, SETD1A, SEZ6L, PLCD1, WDR90, CASS4, C6orf118, CBS, TULP2, PHKG2, EPS8L1, RECQL4, GPAA1, YTHDF1, PTRH1, RTEL1, RAB3C, STIP1, ASXL1, ID1, NKAIN4, POFUT2, TMEM114, SERPINB9, EMG1, NELL1, POLR1G, ZC3H12D, PGBD5, PPP1R12C, THOC3

Column: LSA-2023-02054_TableS3.xlsx-shAgo2_p-adj_0_001_Down-gene_name
Genes (964): RECQL4, CHST1, CASS4, FSD1L, PDLIM4, MAPK8IP1, SFRP1, PPP6R1, EMILIN2, STX16, CELF4, DLGAP4, NLRP14, AMOT, GRM4, FRRS1L, DCHS1, LOC112694756, KCNK13, CLCN7, IL1R1, OTX2, FAM222A, TAPBPL, MRPL50, GOLGA2, WASHC2C, NICOL1, ZNF79, SOD2, SEC61B, H3C1, LOXL4, IGFBP4, CCDC117, CT55, OPA3, ZNF692, NANS, BBLN, DMRTA2, DPYSL4, HDX, CDH22, PUM1, CTPS2, PLD5, C9orf153, SLC5A11, FZD10, NUDT11, PSMB7, RBIS, C8orf82, PLIN2, RGS19, CD101, NSMF, ITPRIPL1, KCTD5, PRPF4, CBS, COL6A6, DOK5, SPRY3, TRADD, HCFC1, PTPN5, SNX32, LHX3, TMEM47, SP9, EMG1, BACH1, LRRC3, CRY2, HMX1, PRKAR1B, TST, HSPH1, TUBA8, HRH2, RABEP2, TTPA, COL5A1, RPS25, COL6A1, NR5A1, TBL3, HYDIN, CRACR2A, SEZ6L2, PPP4C, MAP1A, CHRNA4, KCNC1, GPR137, KLF5, DGKI, CCDC157, BRMS1, PTDSS2, QDPR, FBXW9, RELB, BDH1, FBXL7, LINC02798, BMPER, SET, MMP16, TRAPPC8, ALDH2, GABRQ, MBD6, GALNT8, YTHDF1, RPUSD1, ALDH16A1, IFNGR2, GDF6, LOC102724023, CEMIP, RRP9, RPUSD4, GINS2, ZER1, ECEL1, POMK, TRO, ODF2, STAT6, CYP27B1, PLS3, PTRH1, MYLK2, ZNF783, KIF9, KCNK15, TEDC2, DMC1, ARMCX6, PCDH17, STEAP1B, MYH14, ALAD, CTU1, CRMP1, ZNF837, GARIN1A, STIMATE-MUSTN1, WDR93, MRPS22, PHKG2, MSANTD1, DNAAF11, GPT2, DOLPP1, DGKK, HOXA2, KPNA6, TEX29, NKAIN3, FAM120A, CDC14B, PDE3A, ESRRG, NIP7, GAS1, KCND3, CNTN3, MYL3, BCL2L12, ZHX1-C8orf76, SCN3B, TMEM268, PLAGL1, BICD2, GABRB3, GYPC, UTP14A, BEX2, RPRD1A, ABCC8, TSSK3, ATP6V1C1, PYCR1, MTSS2, MRPL15, SNX5, FGF8, DNAH10, SPARC, KIFC2, FBLN2, CD40, KATNB1, KCNJ14, IQSEC3, SLC6A9, CCDC116, NDUFA8, RRH, GSG1L, LMAN2, SEC61A1, E2F1, ZIC2, GYG2, NDUFC2-KCTD14, SHANK2, MID1, SWI5, NR1H3, NKX2-5, TBX1, UNCX, CPLX1, SLC52A2, TMEM114, CSPG5, E2F5, AK2, NPEPL1, SGF29, FANK1, ABHD3, NPIPB6, CHRNA10, HOXD13, RSPH10B, STEEP1, SLC71A2, ZNF503, INA, NAP1L3, IPPK, DDX41, TUNAR, MRPL48, SLC2A10, SCYL1, AIFM3, THOC6, TNFSF13B, NOL8, IKBKE, TEX10, CDK20, SMARCA1, CLCN4, TOP3B, CYP2E1, NBN, ZNF22, NRXN2, THOC3, CALHM2, SYP, ABCA1, GSTM4, PA2G4, RAB40AL, CRAMP1, CRAT, GDF10, TSC22D3, WDR6, PCDH19, OGFR, LRATD2, TOP1MT, RASGRF1, NXNL2, KCNN2, CNN2, SNAI2, CDCA5, ZBTB46, C6orf118, LIG1, ARFGAP1, RBFOX3, TSPEAR, GPR143, DEXI, EFCAB8, TSC2, PLTP, HDHD5, HOXC10, H3C10, SCUBE2, OBI1, REC8, HNF4G, NKAIN1, VIPR2, MAMLD1, ST6GALNAC4, TRIM28, CTSF, VPS11, MARK2, ID1, BCOR, CFAP119, MMP17, DTX1, MAJIN, GAD2, CAMKV, HSPE1-MOB4, COMMD6, GRWD1, MAGEL2, ZSCAN22, ADGRA1, MAOB, TSLIG1, NDUFV1, SMIM10L2B, RP1L1, C5AR1, ZFTRAF1, UCHL3, SLC2A8, IQCC, GABBR2, ICOSLG, H2AC21, MSH4, SYMPK, KCNQ2, SEZ6L, KHDRBS1, UQCC5, VIM, DLGAP3, PNMA6A, CHST2, DCDC1, GHRHR, C5, CFAP47, ENKD1, CPAMD8, ARHGAP39, PI15, HMOX2, ZNF469, ST8SIA1, NUP188, SPTLC1, MIGA2, CTXND1, PCBP3, H2BC17, PAQR4, MAGEE1, ICAM5, SLC12A8, PPP1CA, AVEN, UNC5D, EMILIN3, AP5Z1, FKBP15, TMEM198, CSMD2, INTS5, MPPED1, KCNB1, DUSP2, TINCR, GLYCTK, TRIM62, ASXL1, GSTP1, SUSD2, DDX19A, FBXW2, PIGQ, U2AF1, SERPINF1, CD70, SLC16A5, DRC3, PPP1R14A, RIN3, BARX1, FBXL3, POLR1G, KCNT2, TSPAN11, CPNE1, LOC102724159, SPATC1L, DIS3, FLACC1, RHPN1, CS, MN1, AP5B1, CPNE2, H3C12, C3orf18, SLC22A31, INSYN2A, PC, ZC3HAV1L, PKMYT1, CMYA5, USH1C, RBM19, ZNF579, NMNAT2, NELL1, RTF2, EIF5A2, MYLK3, RBAK-RBAKDN, GDAP1, EMC8, PES1, PHYHD1, ELP1, OSBPL2, ZNF717, PBLD, PTOV1, AQP7B, ALG1, AP2A1, SLC13A3, KIF12, TPH1, CRYBB2, C1S, PDCL, PER1, LOC102724560, TMEM234, PLPP7, PTAFR, TCFL5, U2SURP, RASL10A, ZNF24, CACNA1E, GATA5, VILL, HCN4, MRRF, ATP6V0D1, KCNA2, PER2, GPAA1, BSDC1, ESPNL, CRYGD, PTGES2, H1-3, CRY1, ALKAL1, IL12RB2, SCN11A, RNF138, DNTTIP1, DYNC2I2, TREX2, GNA14, SAMD3, NIBAN2, NAGPA, EXOSC4, CDH4, DPP7, JPH3, CTNND2, BCL6B, ZC3H12D, LIPE, ZGPAT, NEK10, RUBCNL, UPB1, NCBP1, SMPD3, FUOM, MDGA2, TMEM245, CCDC102A, SLC25A22, CENPI, GYS1, FNDC1, HDAC1, STIP1, EPHX3, MGAT3, DOLK, ACAN, ARHGAP25, CSKMT, SUMO3, PNLDC1, GNAO1, CD207, TRUB2, CLEC4F, VAC14, NMRAL1, SLC38A7, SYT2, TMEM184B, TGDS, RNF20, TBC1D13, IRF3, ESS2, SCARF2, CYP7B1, PRTFDC1, HTR2C, TPP1, TMEM39B, GRIN2D, SETD1A, CCZ1B, OPRL1, LAT2, CASQ2, KY, RGS17, TFB2M, FLRT1, PDPK1, RBBP4, ISOC2, HYOU1, POFUT2, EEF1D, SNN, COPG1, PDE1C, IGSF21, C1orf185, MAFG, ADAMTS12, ZFX, PHF2, PLEKHA4, SMTN, RET, LCA5L, PLXNA1, MMP24OS, BAAT, RCC1, SLC25A43, MIS18A, SPNS2, MAGED2, TAF12, SLC1A6, SLC6A1, ADAM32, PTPA, DNAJB6, ELP2, MAP7D2, SOX8, TWIST2, ASPHD1, SCN4A, LOC124903233, EPS8L1, GJC2, IKBKG, FKRP, GPR50, MEN1, PRPF6, CHCHD10, TMIE, DOK3, CDH26, NEFM, CFAP77, DNAAF3, TCIRG1, PCYT1B, FNTA, DDR2, AMDHD2, YARS1, LRRC39, MORN4, GPX3, WDR24, KCNC3, AANAT, ZMYND10, DECR1, SPDYC, MFSD1, PHACTR3, SIX2, SH3BP5L, SLC38A3, NQO1, PGBD2, COMMD9, PI4K2A, SALL4, BCAP31, ZNF367, FBXL6, SLC45A4, S1PR3, CTSA, SUSD1, SLC25A5, ARHGAP40, PEX16, RFPL2, KCNJ15, SLC4A11, SHMT2, METRNL, TRPV4, PNPLA3, IL4I1, RNF40, LSM14B, GNPTG, FITM2, AZIN2, LTO1, NETO2, RAPSN, TARBP2, NDFIP2, PTPRU, MAPK15, COL27A1, MEIS3, AGMAT, ADARB1, CACNA1H, MXD4, ABCC11, ATG2A, PARVG, STK32B, HSPA8, TAMALIN, ASIC2, FGD5, BEX4, PXDNL, BAP1, WNK2, RABEPK, ID2, COQ4, ZNF532, POLD1, CREB3L1, HMG20B, LENG9, RBM26, OGDHL, CCDC92B, AP3B2, PCDH10, DNAJC5, SLC25A53, ARMCX5-GPRASP2, NTNG1, FGF17, RCBTB2, CRISPLD1, ADAMTS14, PNPLA2, RABL2B, GALNS, H2BC13, ZNF114, UCKL1, SHROOM2, LRIT3, ATXN1L, ELFN1, SSPN, BIN1, HAUS6, KLRG2, UTS2R, PPP1R12C, RRAGB, EN2, HOXC11, ZNRD2, CCT3, RBM4B, KCNJ6, NFIL3, LYG1, ZCCHC18, CFAP251, CARD19, RASIP1, OSCP1, GARS1, PARVB, ADI1, TOM1, LDB2, IBA57, JDP2, MRPL34, CYC1, RAD23B, DACH2, GSTM2, MFSD12, DYSF, EDC4, NUCB1, SS18L1, HSCB, GPR180, BORA, TAOK2, DPM2, NAPSA, ESAM, BAIAP3, RIMBP2, NOP53, APEX2, TMEM64, TXLNA, NKAIN4, TCEAL9, ZNF19, PIBF1, FLNC, ATP6V1G1, CCDC86, SLC7A5, IL4R, ADCYAP1R1, FTCD, FBXL18, ZBTB43, CDH23, CHTF18, HSD3B7, MOCOS, FSIP2, RRS1, ZNF423, ATP6V1H, MTG2, RRP12, DCAF4L1, MOSPD1, RAB3C, KLF15, SORCS2, PPP6C, UTP4, CADM2, TPD52L2, IL20RB, BEX3, TMEM179, PNMA8A, TULP2, CAPN5, STX4, TMEM250, DGKQ, MECR, OBSL1, CTSV, ADRA1A, RSPH4A, PNKD, TTLL9, SLC75A1, WNK3, KDELR1, LAMA2, HNRNPH2, FBXL16, DNASE1L2, ZNF778, SSRP1, GINS4, SLCO6A1, RORB, EIF3I, SIRAL1, WFS1, NR2F1, COL2A1, ONECUT1, TRIM71, CACNA1B, PM20D1, KLC3, ANP32B, XYLT1, LBX2, ZNF672, SPOCK3, CETN2, SPINK5, CCDC88B, PEF1, FERMT3, SLC38A8, FERMT1, MMP2, WASHC2A, MZT1, RCBTB1, SYDE1, SCN5A, EPAS1, QPCTL, ABITRAM, GPC1, USB1, NHLH2, SLC6A17, CTNS, P3H1, LOC400499, METTL24, WSCD2, C16orf96, SLC39A4, KPTN, SH3PXD2A, SHISAL1, MATCAP1, ULBP2, NADSYN1, HCCS, JRK, ITGA7, ARPC5L, SLITRK5, CAV3, AURKA, MID2, UBTD1, IFT52, CANX, RBM14-RBM4, ATP6V0B, DUSP9, CLEC18B, ARL10, ZIC3, PAM16, NPTXR, NAT10, PVALB, COL15A1, C18orf21, IER5L, ZNF213, TONSL, STXBP5L, CILP2, NAPA, CRISPLD2, URM1, PGBD5, IPO13, STAG1, IARS1, PHYHIPL, NOVA1, NTHL1, CHRNA3, SERPINB9, ZNF703, KIF1A, PAX1, TM2D2, MEI4, SYNDIG1, ZFTA, F13B, TAF1C, PRKX, TSPAN4, RAMP1, XPNPEP3, CIZ1, MAPK7, SLC7A3, PMEPA1, FOXF1, SPIN3, RUNX1T1, FGFR3, STS, SLC27A4, NPM2, PLCD1, FOXL2NB, TTLL11, CORO1B, CRTAC1, CCDC9, INAFM1, TOMM40, ZNF124, WDR4, METTL1, ZNF512B, MRPS15, ITGA10, CACNG8, KCNQ3, TLE4, HS3ST4, NHERF2, ZMAT4, DNAH11, LRFN5, TRIM17, SEMA3F, LHX6, ST6GAL2, RABGGTB, CSTF2, HORMAD1, TPST2, TRMO, CPS1, B9D2, RTEL1, HPX, RMC1, KLK14, SRSF4, RAB36, WDR90, GABRE, MYCBP2, PUDP, TROAP, DDX17, TRMT1, SCART1
